Paper: PMC7736358
Source: Rummagene, which extracts columns of genes from supplementary tables. Genes are given as human symbols even where the study used another organism, and not in the table's order.

Column: 41598_2020_Article_79086.nxml--Gene
Caption: fat metabolism response with RNA-Seq were selected for qRT-PCR analysis. As shown in Table **6**  The immune response-related DEGs and partial validation of RNA sequencing data by qRT-PCRqRT-PCRFABP7PCK1PLIN1LIPEADIPOQFABP4PPARGC1ACOL6A2COL4A5MYLPFMYL3ADCY1
Genes (15): ADCY1, ADIPOQ, AQP7, COL4A5, COL6A2, FABP4, FABP7, GAPDH, IPMK, LIPE, MYL11, MYL3, PCK1, PNPLA2, PPARGC1A

Column: 41598_2020_Article_79086.nxml--Gene_name
Genes (12): ADCY1, ADIPOQ, COL4A5, COL6A2, FABP4, FABP7, LIPE, MYL11, MYL3, PCK1, PLIN1, PPARGC1A
